Paper: PMC11482559
Source: Rummagene, which extracts columns of genes from supplementary tables. Genes are given as human symbols even where the study used another organism, and not in the table's order.

Column: cells-13-01601.nxml-Table_1-Gene_Name
Genes (10): B2M, CAT, GAPDH, GPX1, KEAP1, NQO1, NRF1, PRDX1, SOD1, TXN
